Gene lists read by software from the paper's tables and supplementary files (Rummagene). Names were converted to human gene symbols, whatever the organism studied; row order is not kept.

Genes (33): PROM1, IL1RN, CHFR, LIMK1, ACVR1C, CAV2, MYH11, MYLK, MMP7, ETS2, ZMYND10, CSF1, RARB, ERBB3, APP, FLT3, BMP4, ICA1, DLC1, EGF, IL11, DDR2, CADM4, COL1A2, TCF7L2, TIMP2, LMO1, TNFRSF10C, IGFBP5, PGR, ZP3, EPHB4, TNFRSF1A
Column: 1471-2407-9-455-S3.XLS-Richter_et_al_DMA-Found_in_gene_list_one_only_33
Caption: hematopoietic controls resulted in 296 differentially methylated CpGs corresponding to 194 genes (Additional file **3**)  Additional file 3List of genes differentially methylated between controls, PCNSL and DLBCL  Click here for file

Genes (156): FZD9, WEE1, PDX1, ROR2, MMP2, ASCL1, ERBB4, DES, PARP1, GJB2, OPCML, GDF10, CHI3L2, NPY, ADAMTS12, SOX17, PLXDC2, SFRP1, PENK, PROK2, ALOX12, DMP1, SCGB3A1, FGF5, AOC3, INHA, PAX6, ABO, PALM2AKAP2, JAK3, GAS7, CCNA1, PDGFRA, DST, NTRK3, MAF, EPHA7, FRK, APBA2, FGF3, SOX1, MME, LOX, GALR1, MAP3K8, HHIP, MLF1, IL1B, MT1A, HOXA9, DCC, TFPI2, ACTG2, LIG3, ADCYAP1, TNK1, RARRES1, NTSR1, MMP19, IFNG, NOTCH3, SIN3B, NEFL, ETV1, KDR, CDH11, EPHA3, PTGS2, TMEFF2, NGF, AGTR1, RBP1, ISL1, GATA6, ABCB4, TWIST1, HTR1B, TGFBI, VCAN, RIPK4, GNMT, CDH3, TFAP2C, NPR2, EPO, LEFTY2, EYA4, IL12B, CAVIN3, TBX1, SLC5A8, CTSD, IL4, NTRK2, SPDEF, BMP2, SOX2, ZAP70, ONECUT2, TJP1, CADM1, KRT13, NOS3, EGFR, DDIT3, INSR, PDGFB, CDH1, IHH, DAPK1, RAB32, EPHA5, KIT, HLF, MECOM, HS3ST2, SEMA3C, ALK, FRZB, CTSL, IRAK3, ERG, HOXB13, DAB2, SLIT2, FGFR2, CHGA, LMTK1, EPHB3, IGF1, BCAM, IGF1R, CSF3, MOS, CDH13, PADI4, FLT4, HIC2, BCR, IGFBP7, GUCY2D, CCKBR, SMARCB1, WNT2, IGFBP3, CALCA, SNCG, TAL1, FLT1, THBS1, FZD7, ROR1, MYOD1, CEBPA, COL18A1, TUSC3
Column: 1471-2407-9-455-S3.XLS-Richter_et_al_DMA-Found_in_gene_lists_one_and_two_157

Genes (16): NBL1, IGFBP2, TFF2, TRIM29, DSG1, MUC1, CCN2, BDNF, CFTR, DSC2, MBD2, NRG1, PLAAT1, ADGRE3, LRRK1, PITX2
Column: 1471-2407-9-455-S3.XLS-Richter_et_al_DMA-Found_in_gene_list_two_only_17

Genes (792): HOXA5, AXIN1, CLK1, SMAD4, ABL2, B3GALT5, GPX3, GAS7, TESK2, ITGB4, AFP, SOD3, GAS1, TGFBR3, MOS, SEMA3F, AXL, HDAC5, CD40, TRIM29, CDKN1C, POMC, SLC5A8, HDAC7, GJB2, FMR1, FYN, AR, PI3, HIC2, CD1A, CDH13, IRAK3, WNT10B, NGFR, JAG1, TNFSF10, DNAJC15, EPHA1, ARHGDIB, NAT2, CDK2, COL6A1, CFTR, EXT1, MMP8, DLK1, CCNE1, RIPK4, SEPTIN6, S100A2, EIF2AK2, SLC14A1, WEE1, TNFRSF1B, IL16, EVI2A, INHA, CTSD, PPAT, EPHB3, ODC1, GSTM1, PTK7, ASB4, MSH2, AIM2, FANCF, DHCR24, DDR2, XRCC1, TGFB2, TERT, ERCC3, CRIPTO, TP73, CTNNA1, PTHLH, MCF2, AFF3, EFNB1, NOTCH3, RIPK3, IMPACT, CXCL8, PPARG, TAL1, VBP1, PLAU, DAB2IP, GSTM2, SERPINB5, IL17RB, PROM1, AGTR1, MPL, CCND3, GABRG3, EGF, MLF1, PRSS50, CCND1, COL1A1, MYLK, FAS, MCM6, TUSC3, IHH, IL1RN, TJP2, HLA-DQA2, KCNQ1, TWIST1, ERN1, AFDN, CDK10, MMP7, ZMYND10, NRAS, VEGFB, TIE1, BMP2, ROR2, LAMB1, EGFR, HHIP, GNAS, ZIM2, CASP6, CSF3R, SLC22A2, OGG1, PPARD, PRKAR1A, HDAC9, NEU1, BMPR1A, KLF5, EPHA5, NRG1, CDKN2B, WNT2B, HPN, IGF2R, DKC1, MMP19, ARHGAP9, TNC, SIN3B, CXCL9, ERCC6, CTSH, S100A12, CAVIN3, ONECUT2, ASCL2, NTRK1, XIAP, RARA, FGF2, DDB2, MLH1, ST6GAL1, RASSF1, CRIP1, WRN, MAPK9, RAD50, CPNE1, HFE, CD44, GADD45A, IL18BP, NTRK2, CSF3, ABCA1, BCAP31, HLA-DPA1, TYRO3, DES, MGMT, TCF7L2, OPCML, TUBB3, HIF1A, KIT, L1CAM, CDKN2A, RAB32, GFAP, ACVR1B, IGF1, HTR2A, LMTK2, DAPK1, PAX6, TNFRSF10D, ENC1, GUCY2D, HOXA9, STAT5A, ERBB3, MYH11, JAK3, SLC67A1, SFTPD, IRF5, SFTPA1, JAK2, NOS2, CCND2, FANCE, GNG7, TGFBI, DSC2, PGR, CTSL, THBS2, TFDP1, DUSP4, ESR2, SNCG, NTRK3, ABCC5, NNAT, MFAP4, DLL1, MAPK10, SPI1, BTK, THPO, MYBL2, CRK, DIO3, ITGA2, XRCC2, HLA-DPB1, IL12A, BCR, HDAC1, PLG, DIRAS3, BSG, VAV2, KLK10, FN1, MECOM, LCN2, PXN, EPHA7, NOS3, FLT4, PYCARD, DSG1, SKI, ERGIC3, IL10, CTLA4, CHI3L2, DDR1, ID1, COPG2, LIF, WNT2, GLI2, GRPR, EGR4, HDAC11, MAS1, FRZB, GRB10, HOXC6, ABCB4, KCNK4, ERCC1, CSTB, KRT1, JAG2, CD34, TFPI2, FOLR1, CYP2E1, CAPG, FZD9, RAF1, MAP3K1, IL4, MTA1, CHFR, IGFBP5, LAT, TSC2, GPATCH3, ACVR2B, RHOH, EFNB3, CSF1R, KRAS, FABP3, ITGB1, IFNGR1, PDGFA, CALCA, IL13, IL1A, EFNA1, ACVR1, MAD2L1, HBEGF, PSCA, NID1, IGFBP1, IFNGR2, COL18A1, IGF2, MATK, CCR5, APBA1, ACTG2, MYOD1, TFRC, NKX3-1, PTK6, FGFR1, CADM4, RUNX3, COMT, PDE1B, IFNG, BMP4, PIK3R1, WNT1, ABL1, FGF7, NOTCH2, E2F3, PTPRO, DAB2, CDKN1A, ITK, CTAG1B, HLA-DOA, MAPK14, NTSR1, CTNNB1, COL4A3, BDNF, ASCL1, SFTPC, VAMP7, COL1A2, LIMK1, EPHB4, NEFL, PTEN, IKZF1, CD2, NGF, CEBPA, SLC6A8, CCNC, APOC2, SRPK3, TGFA, FGFR3, HGF, ABCG2, PGF, TNFRSF1A, FANCG, BMPR2, PLS3, SGCE, CPA4, SNRPN, GFI1, EDNRB, CHD2, MECP2, SHH, MT1A, MMP14, ARAF, TRIP6, APBA2, TES, LTB4R, HDAC6, PTK2, LMO2, HOXA11, SFRP1, ELK3, PECAM1, MAGEL2, PLAGL1, SEPTIN5, GPX1, ICAM1, ITPR2, VAV1, ETS2, NPY, UBA52, IGFBP2, ITPR3, RASA1, SPDEF, PTCH1, BMP6, SERPINA5, MKRN3, LTA, MAP2K6, CCKAR, PLAT, KDR, ADAMTS12, GLI3, PTGS1, PURA, MUSK, BGN, SMAD2, FHIT, IAPP, MCM2, RBP1, BIRC5, TIAM1, MCAM, FLI1, SEMA3B, CCL3, IL11, AKT1, PKD2, FGF8, IL12B, ADCYAP1, FGF12, FGF9, MAP3K9, ADGRE3, ACVR1C, HIC1, LRRC32, TNFSF8, PLAAT1, TYK2, TGFB1, CYP1A1, CDC25B, ESR1, FZD7, BCAM, NBL1, LOX, MME, HTR1B, DNMT3B, CAV1, SMO, RIPK2, TJP1, ABCB1, DLC1, IL1B, RET, SMARCA4, SOX17, PRSS1, BCL2A1, MMP2, PTPRG, CSK, RARB, MCC, PTGS2, G6PD, SERPINE1, TRPM5, SLIT2, TNF, PITX2, FANCA, PEG10, ZAP70, SOX2, NR2F6, PDGFRB, GNMT, TNFRSF10B, NPR2, LEFTY2, PHLDA2, PDX1, STK11, INS, ELK1, KRT5, ZNF215, CDK16, PTK2B, CHGA, FASTK, BLK, HCK, DDIT3, NFKB1, FGF5, ETV6, FGR, CD9, LMTK1, UGT1A1, EPHA3, YES1, BMP3, MSH3, ALOX12, HOXB2, TNFRSF10C, PLXDC1, VAMP8, GRB7, CSF2, HLA-F, LCK, OAT, CDH3, SCGB3A1, LYN, BAX, F2R, CDH11, TFE3, EPO, SPP1, CASP10, PLSCR3, PTPRF, PSIP1, TBX1, CREBBP, NOD2, KLK11, KDSR, OSM, ROR1, CCNA1, TEK, PTPN6, USP29, ZNF264, DLG3, TFAP2C, APOA1, FLT3, TRDMT1, SNURF, FOSL2, SEMA3A, SLC5A5, GDF10, GALR1, FGF6, MMP1, MPO, CDH1, DCN, MMP9, CTTN, CASP3, MMP10, PARM1, ADGRF5, BRCA1, E2F5, HPSE, IRF7, WNT8B, MAPK4, SEPTIN10, CCKBR, FGFR4, MYCN, EPHB2, S100A4, CDH17, SIRPA, CTAG2, SPARC, FGF3, SMARCB1, NOTCH1, EPHB6, TMEFF2, IL2, DNASE1L1, LRRK1, HSPA2, TSG101, TIMP2, MYCL, LAMC1, PDGFRA, FRK, SOX1, ERBB2, MXI1, CDK6, PARP1, CEACAM1, THY1, PDGFB, PTCH2, NDN, TMPRSS4, NOTCH4, PTPRH, CSF1, MALT1, DMP1, TFF1, INSR, PLA2G2A, EPHX1, TNK1, SLC22A3, LIG4, SH3BP2, ERBB4, MET, C4B, PALM2AKAP2, GPC3, TK1, RYK, ITGA6, EYA4, IGFBP6, RBL2, TIMP1, IL3, SYK, AOC3, PODXL, GABRA5, MEST, IGFBP7, RAP1A, FLT1, MAF, IL6, PLAUR, HLTF, RARRES1, PTH1R, CYP1B1, HOXB13, SFTPB, EDN1, TIMP3, DST, PPP2R1B, KRT13, CD81, XPC, FER, MAGEA1, CLDN4, TMEFF1, CAV2, PRDM2, ALK, GSTP1, TGFB3, PENK, HSD17B12, MLLT6, SEMA3C, ICA1, SERPINB2, BCL3, MLH3, NFKB2, MAPK12, MLLT3, DCC, HS3ST2, EPS8, TDG, FES, TNFRSF10A, ATP10A, GML, AREG, APP, VCAN, MBD2, CASP2, IRAK1, GABRB3, RAD54B, ETV1, PROK2, CDKN1B, GATA6, PLXDC2, GP1BB, CREB1, RASGRF1, P2RX7, TRAF4, MMP3, TM7SF3, EPHA8, LRP2, NUCLEOLIN, JUNB, EPHB1, SEPTIN9, HLF, MST1R, MYB, LMO1, PCDH1, DSP, MC2R, PRSS8, CADM1, IGF1R, BCL6, UNG, RRAS, WNT5A, FGFR2, APC, UGT1A7, TCF4, MUC1, DNMT1, ERG, TMEM63A, WT1, FGF1, PMP22, HLA-DOB, NQO1, EPHA2, SRC, THBS1, GLA, RIPK1, MAP3K8, ISL1, HLA-DRA, RUNX1T1, CASP8, ELL, ARNT, SEZ6L, CD86, AHR, ZP3, SHB, APOC1, PADI4, CD82, CCN2, ETS1, ABO, AGXT, IGFBP3, MAGEC3, TFF2, NEO1, RAN, GUCY2F, LIG3, BCL2L2, FHL1, EPM2A, NES, PEG3, SFN, ZIM3, VIM, RHOC, ALPL, ABCC2
Column: 1471-2407-9-455-S1.XLS-Richter_et_al_Table_S1-SYMBOL
Caption: the GoldenGate Methylation Cancer Panel I (Illumina Inc., San Diego, CA) as described previously [**1**]  Additional file 1Table of DNA-methylation data (beta-values) obtained from the microarray analysis (0: unmethylated; 1: fully methylated). Additionally, this table contains information about the sequence analyzed, the promoter class and whether the gene is a putative PcG target gene  Click here for file

Paper: PMC2807878
